Paper: PMC7058074
Gene lists read by software from the paper's tables and supplementary files (Rummagene). Names were converted to human gene symbols, whatever the organism studied; row order is not kept.

Column: 41598_2020_60231_MOESM2_ESM.xlsx-Candidate_Blood_genes-GeneID; 41598_2020_60231_MOESM3_ESM.xlsx-Candidate_Blood_Genes-gene
Caption: songs versus dove coo playback treatments (all Bonferroni corrected p-values > 0.50, Supplementary Table **S2**)  Supplementary Table S2
Genes (20): ABCC6, ACOD1, ADAM19, ASAH1, BLNK, CAST, CES1, COPS3, ELMO1, FAM185A, HCK, INPP5B, MRPL38, MT-CO2, MT-ND2, PLD4, RPS2, SERPINB10, SF3A3, TOM1
